Paper: PMC2982685
Gene lists read by software from the paper's tables and supplementary files (Rummagene). Names were converted to human gene symbols, whatever the organism studied; row order is not kept.

Column: 1752-0509-4-S2-S11-S2.xls-network-NCBI_Gene_Symbol
Caption: patients with normal controls from [10], which were deposited in NCBI GEO [44] database (ID:GSE5**2**)  Additional file 2Source data of the constructed protein network of pathways  Click here for file
Genes (945): ACOX1, MTOR, PRKAB2, ABL2, FGFR4, WASF2, PTPRM, MAP3K7, ATM, CSK, ETS1, IKBKG, RRAS2, BMP6, CXCL5, CFLAR, CALM2, FGF1, MAPK8IP3, LAMC1, CCL8, SH3BP2, ARHGEF6, INPP5D, TLN1, PLCG1, MAP3K3, MYL2, PIK3R5, PRLR, BTC, KIR2DL2, TRAF6, GNA11, PLXNB2, OSM, GNG13, ORC3, EPHB2, RPS6, CCL5, SSTR5, NPFF, JAK1, NMB, ACTN2, INS, STAT1, ORC1, HTR1B, CDKN2C, VEGFC, MSH2, MAP2K2, MAP2K4, FST, KAT2B, RPS6KA4, ITGA2, RPS6KA6, CYCS, IL12RB1, BMP4, BMP2, SFRP2, MITF, PPP2R1B, LRP5, LHCGR, SMAD1, FGF7, CCL3L1, GRIK4, EGF, FN1, CBLB, EPAS1, RIPK1, TGFB1, FOS, CCKAR, PFN2, STAT3, IL6R, ZBTB16, CCL20, CDC16, BCL2L1, HSP90AB1, CSNK2B, IL3, PPP2R1A, ITGA6, LYN, NTN1, IRS1, TLR2, APOA1, MLNR, EGFR, PTCH2, ATP5MF, TNFRSF25, PRLHR, TNFRSF9, ACVR2A, EPOR, ACP1, AXIN1, TNFRSF17, ARHGEF7, RXRA, GNAQ, GADD45B, SHC2, SSTR2, EPHA8, MAP2K1, FBXW11, PRKN, KCNJ11, HK1, MAPK1, GH1, CLTA, CARD11, HSPA1A, TNFSF14, GUCY1B1, RAPGEF1, NFKBIB, MAP3K13, PSEN2, ORC4, C1S, BMPR1B, PPP2CA, CD28, JAK2, AVPR2, CTF1, MET, SST, SENP2, F2RL2, RXRG, CCNA2, HDAC1, RBX1, KIT, CXCR6, MAP3K5, PDGFA, EXOC7, CD72, LFNG, NCOR2, CASP6, GNAO1, COL2A1, LAMTOR3, IFNG, PRKCE, IL5, IL10RB, CRHR1, SNW1, UCN3, MAPT, GRIK5, MYH9, THBS2, RALBP1, IFNAR2, RRM2B, CCR10, RUVBL1, APPL1, MAPK8, RPS6KA5, SOCS3, SCNN1B, CXCL10, FYN, ARHGEF4, CRKL, CHUK, GNA13, EDAR, SFRP1, LAMB1, CFL2, MCM2, MAD2L2, IL2RB, NPR1, PDHA2, TACR1, DGKZ, SRC, CRLF2, PFN1, ARNT2, CCL4, CCKBR, SIAH1, TNFRSF10A, IL15, ABAT, SCNN1A, FGF12, ITGA5, CD79B, CDC6, YWHAQ, SEMA3B, GP5, NAE1, NGF, ILK, E2F2, ACVR1B, CBL, PPP3CA, ADRB1, HLA-DMB, ATP6V1G1, DOCK1, CCL7, TNFSF13, ACTB, CDH1, CCL16, MTNR1A, PTEN, CDK4, RHOD, VASP, NEFM, IFT57, IRS2, SNRPB, TEC, MICA, F11R, VCL, FCGR2B, MAP2K3, CRK, EPHA4, RYR2, TAC1, SKP1, IL9R, NTSR1, TACR2, NCK1, CCNE1, MAPK10, ITGA2B, LAT, ROCK1, IL24, BCR, RBL1, CDKN2A, CXCR3, MAPK12, CDC14A, TLN2, GRIN2B, CTNNA1, ATN1, TNFSF15, SH2D1B, RPS6KA1, EIF4EBP1, GNA15, HBEGF, GAB2, ITGAL, MS4A2, IL5RA, NFKBIA, BTK, FOSL1, PAK1, EREG, MAML1, GLI3, RAC1, IL13, CALM1, IL22RA2, CREBBP, CHEK2, PRKX, CCNG1, IRS4, IRF7, MAP4K1, NCSTN, VWF, LIF, DFFA, PPARG, CXCL3, IL12RB2, COL5A3, CXCL2, DPYSL2, TNFSF13B, P2RY1, TICAM2, HLA-DOA, TAC3, PRKCA, DIAPH1, ATF4, CD14, FGF8, RBPJ, MAP2K7, ANAPC10, STAT5A, IL22RA1, EPHB3, HLA-DMA, SRGAP1, SSTR1, PLCB2, MLH1, PGF, EP300, ITGB5, DUSP16, MAPK6, XIAP, ACTN4, ACVR2B, HLA-DOB, ARPC4, CSNK1E, PPARGC1A, C5, MAD2L1, NOTCH2, IL1R2, CCL14, HIF1A, TLR5, CAV1, NFKBIE, PPP1R3D, PSENEN, MAPKAPK5, MAP3K14, TGFBR2, RALGDS, NOTCH1, GHRHR, LPL, CD38, TSHB, MAGI2, ELOC, FGF19, ATP5F1C, PDHA1, OGDH, ITGB4, ITGB2, PIK3R2, DRD1, IL13RA1, GHSR, E2F1, VHL, PRKCB, C1R, PTPN6, GLP1R, GABBR2, SLC25A4, BTRC, GLI1, BUB1B, FZD8, GRM1, LTB, MDM4, PIK3R1, CDK5R1, NCK2, RAF1, CASP3, ATP6V1G2, PTPRC, MAP3K8, CCL17, CXCR4, SUFU, GADD45A, RHOA, IL11RA, ELK1, PLA2G1B, PIAS1, YWHAG, GHRL, PIK3CG, TRADD, CTNNA3, POMC, BMP7, C8A, ORC6, WEE1, PTPRJ, ITGAV, SFN, DUSP10, SMAD7, BBC3, OPRM1, ABI2, PAK5, EPRS1, SCT, EDN3, PAK6, IL1RAP, PLK1, FGD1, MRAS, SSTR3, GZMB, CSF1R, LRRC4C, NRG2, SMAD6, ANAPC2, GRB2, LCK, CCL23, ZYX, CHEK1, STMN1, AR, PTGS2, KIR2DL1, RYR1, MC5R, CFL1, MFNG, OXTR, CDK6, CD55, ABL1, IDE, FES, GADD45G, GNA12, ACTN3, IRAK4, MAPK3, CCL11, TNFRSF10B, TNFRSF4, NPY1R, OSMR, TNFSF8, CD4, TLR4, RARA, MMP2, HIP1, TGFB3, IL15RA, FER, PPBP, SKP2, BACE1, RASSF5, NCOA4, STK11, SCTR, GRIN2A, ADRB2, HTR1A, PLD2, BDKRB2, MAPK8IP1, MMP9, VAV1, TNFSF12, WASF1, F2, CCL3, PRKAR1A, MAPKAPK3, GNA14, PLCG2, C1QB, GJA1, STRADA, HLA-E, HAP1, SORBS1, EPHA2, SMAD2, CCL22, KITLG, ITPR3, FLT3LG, CTNNBIP1, IL1R1, CCND1, GRID2, WWP2, RHOQ, CACNB3, PRKACA, CD2, YWHAZ, DRD5, TCF7L2, LEPR, PRKCI, PGK1, GDF5, RB1, CNTF, DVL3, ACVRL1, APC, TJP1, ITCH, IL20, VEGFB, CGA, NTF3, IGF1, ADRB3, HLA-DRA, ADRA2A, LAMA4, LEF1, WAS, CSNK1A1, CDKN1A, GH2, RELA, IL17RB, CD8A, LIMK1, ERBB2, IL2RG, NECTIN1, APOA2, CAMK2A, MAGI1, CNTFR, NR1H3, INPP4A, LIFR, MAPK14, PLD1, ATP6V1H, RELB, EPHA7, ATF2, RBL2, PHKG1, CD79A, YWHAB, FGFR2, TIRAP, RPS6KB1, HTT, CRHR2, PRKCD, CXCL13, FRAT1, LCP2, RAC2, AKT2, MAP2K5, MAPKAPK2, TSC2, BAIAP2, RGS3, APLN, CDC14B, CXCL9, PIK3R3, CCL21, MAP3K10, ITGB7, TP53, KIR3DL1, SNCAIP, EDA2R, MYC, BIRC3, CSNK2A1, TLR1, FZR1, CD80, RERE, HLA-DPB1, IFNLR1, CDKN1B, CSF3R, DCN, SOD1, CCL1, SH2D1A, PTPN1, NRAS, SHC1, GNB1, APOE, CD81, BCL10, EIF4E, BCAR1, DTX3L, ADCY2, IL4R, MDM2, CXCL11, FGF10, BUB1, NEFL, TRHR, SRF, LEP, MAPK11, HSPD1, FCER1G, TSC1, MAP3K11, CCL2, CR2, TGFB2, CAV2, FAS, RALB, CD19, FLNA, STAT5B, CUL1, ELOB, IL12B, CCL19, RRM2, HTR1D, ARPC5L, PLCB1, IL10, XCR1, PTPRR, MYLK, CCNH, CX3CL1, TAOK1, GNAI3, CREB3L3, IFNGR1, EFNB2, TBK1, INSR, SLC6A3, TRAF2, AXIN2, PLXNB1, GNAI1, NMU, CDKN1C, LAMB3, CDC42, MAD1L1, CDC45, ROBO1, BAD, ARPC5, NPY, PRKCZ, PTK2B, JAG2, FZD5, C1QC, GAD2, IFNA1, SMURF2, MAP4K4, PTPRF, ROBO2, CDK2, MEF2C, RASGRP4, PRKDC, YWHAH, KIR2DL3, STK3, SEMA3A, SNCA, CD3E, DVL2, KIR3DL2, COL5A1, WASL, PPM1B, CAMK2G, HLA-DQB1, FZD9, PARD3, VAV3, GYS1, DAXX, TMSB4X, ERBB3, TAC4, RAP1A, MAP3K4, MCM6, CASP8, FGFR1, VIPR1, UQCRC1, CCNB1, BPGM, ARHGAP5, PLN, NTF4, CD3D, BCL2, GAB1, RAD51, DGKD, CUL2, AKT1, GNAI2, EPHA1, CD44, APAF1, CTNNB1, CASP10, PAK2, AGT, NMUR1, TNF, CASP9, APP, IL23A, NDUFA5, GAL, APH1A, NPY5R, GP9, TFDP1, CXCL6, CXCR2, PXN, CD86, CREB1, TRAF3, GLP2R, CKS1B, TNFSF11, PRKAG1, HRAS, FOXO1, IRAK1, GRAP2, PTPN11, LHB, RASSF1, ITGB1, ORC2, SLC2A2, TMSB4Y, MAP3K1, SMAD4, MAP3K2, KDR, PRKCQ, PPP1CA, C4B, KLRK1, PCNA, HDAC2, VEGFA, BMPR1A, CTBP1, NFKB2, COL1A1, CD22, TNFRSF10D, GNAS, SSTR4, SPI1, HGF, TNFRSF18, TYROBP, EPHB1, ITGA9, IL6, IRAK3, GRIA1, MLST8, KLRD1, THBS1, TGFBR1, HLA-G, IRAK2, PRKAR1B, PKM, MC4R, ZIC2, MAPK9, AVP, PDGFB, PTK2, IFNAR1, ARAF, DDIT3, CD40, SSH2, GRIK2, GRIN1, TNFSF10, APBB1, CCR5, CAV3, CD9, RXRB, COL4A2, HSP90AA1, GNRHR, FCER1A, SHC3, ITGB3, TNFRSF1A, FGF9, HSPA5, YWHAE, CASP1, TNFRSF13B, EDNRB, MSH3, EFNA5, BCKDHA, PTH1R, MCM7, CD247, CASP7, IL21, FGF2, EHMT2, TBL1X, AREG, RRAS, NECTIN3, EPHA6, PPP1R12A, DLL1, NPY2R, MCM3, VTN, MYD88, FABP1, FSHB, CXCL1, PRKAB1, NOG, BLNK, INHBE, RPS6KA3, DVL1, NOTCH3, GLI2, BDNF, ASIP, UTS2, CCL13, CACNB4, INHBA, CBLC, FCGR3A, CDC20, PRKG1, EDNRA, CDC7, TAB1, ORC5, VEGFD, TRAF1, BAX, PTPRZ1, FGF5, CSF2, CKM, PORCN, TNFRSF11B, LTA, STK4, SSX2IP, ARPC2, PDGFRB, DRD2, JAM3, DBF4, NFKB1, MAP2K6, ACVR1, NF1, PSEN1, MAML3, RASA1, RCHY1, IRF3, BIRC5, NECTIN2, PLA2G4A, LRP6, PPP3CC, MCM5, FZD1, IL2RA, MME, EPHB4, CLTB, IQGAP2, COL3A1, DLL4, PDGFC, CCNA1, PTCH1, EPHA5, IL7R, FASLG, SMAD3, CAPN1

Column: 1752-0509-4-S2-S11-S2.xls-network-NCBI_Gene_Symbol_1
Genes (950): CCND2, PPP3R1, APOE, CASP7, ACTN1, LTBR, KAT2B, EPHB3, KIT, TNFRSF6B, DBF4, CCL7, PIM2, NFKB1, WASF2, RYR3, TNF, PAK2, INSR, SOS2, GADD45A, EPHB1, IL12A, PLA2G2A, SRF, TGFB1, CCR1, SHISA5, PRKCD, NOG, PPARGC1A, DAAM1, PPP2R1A, MAP2K4, CTSG, CTLA4, SCP2, EPO, PKMYT1, CTNND1, CSF3, AXIN2, SCTR, PRKAR1A, SSTR1, WNT2, GAD1, SNCAIP, LY96, GNA11, PRKAG2, BCKDHB, CRHR2, NCR2, TSC2, CACYBP, ORC2, BACE2, KLRC3, RB1, GRIK2, RASA1, BMP6, IFNGR1, SMO, GABRG2, GLI2, PTPN6, HSPA8, PRKCE, CCR4, DCTN1, PRKCQ, LPAR1, IKBKG, SFN, BMPR2, CXCL16, NPFFR1, RHOA, GABBR1, C8G, TICAM1, MC1R, LEPR, NPY, HAP1, FLNB, PARVB, ITGA10, HSP90AA1, DCC, FASLG, C9, MAP3K8, GJA1, HRAS, PTPN1, PIK3CB, VEGFA, MFNG, CDC25A, NTRK2, TNFRSF12A, PPP1CC, ITGA2B, CACNA1A, BMP7, HSPA2, E2F4, MET, GNG13, BIRC2, SOCS1, FLNA, TH, ENAH, PF4, CD8B, GNA14, CACNA1B, MAP2K7, PPP3CA, BID, DUSP5, PDX1, YWHAG, SSTR5, IFNL2, CD48, NMBR, DUSP10, FST, CDK6, PLOD3, CSF2RB, MAX, FLT1, HTR1D, CNTF, JAG2, TRH, IL2RG, C1QB, RBX1, ACVR2B, PPP2R5E, IL1B, GDF5, CDC7, CUL1, CCR2, IGF1R, ATF4, PLCG1, CAB39, CDK2, ACTN2, PDHB, NDUFB1, CD9, TGFA, TBXA2R, ORC5, CD79B, JAM3, MKNK2, ATP2A2, SPP1, FSHR, LRP1, DGKH, GCG, ACTB, AGTR1, SMAD2, FGFR2, PTPN5, ADCYAP1, PIK3CG, ITGA2, CNTFR, ADCY6, KLRK1, CCR6, AKT3, CD8A, CD244, ROCK1, PXN, FBXW11, PPID, CYFIP1, E2F1, TSHB, APC, KLRC2, TNFSF13B, MDM2, F2, FLNC, CCR5, IL7, TNFRSF11B, GNAS, APLNR, CD4, CD80, MAP2K3, TSHR, LYN, PAK4, CRHR1, CBL, BTK, GAB2, PIK3R1, MTNR1B, ADCY1, PRKAB1, DUSP4, RASSF5, PPP2R5B, PIK3CA, CALM1, NMU, MAP3K12, EFNB1, NFKBIB, CGA, IL2RB, TGFB3, DUSP16, GRIN1, CFLAR, DVL1, ERN1, MYC, TGM2, POMC, CDC6, CD247, GRIN3A, HSD17B10, MAPK8, HLA-A, IL1A, DLAT, MC4R, TAC3, TICAM2, TLR2, DUSP1, ARPC4, TNFRSF14, PIP5K1C, CCL3, ARHGEF12, NR4A1, AFDN, TAC4, PPP5C, SEMA4D, SCNN1G, CCL19, CCNE1, MAD2L1, ATN1, PYY, PRKAB2, JAK1, E2F3, SEMA3B, EFNA3, SCNN1B, OSM, CD14, TNFRSF10A, CCR7, CORT, MAP2K2, APBB1, GRIK3, GIT1, ZFYVE9, ITPKB, GRAP2, RND1, MALT1, NRP1, TSLP, RELA, VAV1, SMAD4, CD40, RHOQ, IL12RB2, FLOT1, ITGAX, MAP3K4, PARVA, FAS, DOCK1, NTS, ERBB4, FGFR4, C1S, STK36, ADCY5, COMP, ARNT, CXCR2, PPARA, ROBO2, CCK, MAPK13, RDX, IRAK1, PTPRF, IL10RB, UQCRC2, TLN1, CLTC, ILK, MAP4K1, NPFF, SKP2, RPS6KA1, JUN, NCOR1, RASGRP3, PCNA, COX4I2, CTBP1, MAP3K5, CASP3, S1PR3, CALM2, CDC16, HTT, NOS1, CSNK1E, SNRPD3, KLRC1, MAPK12, ACTN4, UBB, PTK2B, LIMK2, TLR3, ITGAV, FLT4, GAPDH, CDK4, MSH2, ITGB3, CDK5, CASP10, GNAQ, PPP2CA, CD81, LAMA5, FCER1G, ARHGEF4, CTNNA1, RPS6KB1, TP53, THBS1, CFL1, MCM4, PFN1, DFFA, RPS6KA2, PRKAR2A, RYR1, TNFSF13, NFKBIA, TRIP10, SMAD7, GNB3, KLRD1, EPHA3, NRAS, MCM5, BMPR1A, PTK2, GSK3B, PTPRR, RARA, EIF4E2, ITPR1, COL5A1, EDN1, HLA-B, NTRK1, LAMTOR3, CDC14A, FADD, IFNL1, FZD6, RPS6KA4, RALA, GHRL, DAPK1, PIAS4, RICTOR, IL22, MAPK3, FCGR3A, ITGA5, PRKCA, PPP2R5C, PPP1R3B, DKK1, EPHA8, IL23R, ELK1, PDPK1, BMP5, INPP5D, SHC1, ITK, LAT, CDKN2B, CD36, VDAC2, NR1H3, IL3RA, CXCR4, CCNG1, TOLLIP, BAX, PIAS3, IL4, IRS1, CDC25B, FOS, BUB3, ITGAM, CSNK1D, CTBP2, STRADA, ARRB2, NRG1, UBE2L3, SMAD3, TGFB2, ARHGEF7, CX3CR1, CALM3, GUCY1A2, SORBS1, TNFRSF8, LAMC2, ORC3, BIRC3, TUBA4A, SSH1, CD22, HCST, IFITM1, KIR2DL4, TNFRSF1A, INHBA, AXIN1, ADORA1, MAPK8IP1, GRB2, CDKN2D, BAIAP2, ARPC3, PSEN2, IL17B, GRIN2A, ACTN3, FYN, BRAF, VASP, ARHGEF1, IKBKB, GP1BA, GSN, CTF1, E2F5, ALDH5A1, JUND, MAP3K7, MAPK11, CDKN1B, PTEN, CCR8, EFNA1, IL1R1, HTR1A, CTNNB1, ITGB7, FGF1, CXCL12, IL18R1, PRKAA2, VIPR1, THBS3, IL20RA, WNT4, NDUFA6, PAK3, TNFSF10, PRKCB, PTH, VAV3, ARRB1, TRAF2, CCL27, CRKL, ENO2, OPRD1, RALGDS, CCL2, DVL3, KRAS, ZAP70, SH2D2A, CCL25, ITGB4, CHUK, IFNAR2, WNT6, WNT7B, AVP, HLA-DMA, EFNB2, PDGFB, CD28, HDAC1, PIK3CD, LEF1, EREG, HLA-DPA1, IFNL3, SMAD6, CCNA2, MAPK14, S1PR1, AGRP, SUFU, MAP2K1, PLD2, TIAM1, EFNB3, CASP6, WNT5A, IL7R, MYLK, EFNA2, RASA2, NUMB, NOTCH2, SH2D1A, SH3BP2, CARD11, NFKB2, COXFA4L2, MCM7, SP1, VCL, CDKN1A, INHBB, ITGB1, HSPB1, FER, CDC27, RBL2, CD3G, C1QA, FABP1, TAB1, ELOB, CCNH, CCND1, CDKN2A, IRF3, ITGB8, TRPC1, CHAD, TAOK2, EFNA4, NCK2, ITGAD, IL9, IL6, BMPR1B, BCAR1, TJP1, DAXX, FLT3LG, IL21R, CD3D, DFFB, JAM2, SMAD9, ANAPC2, ADORA2A, HLA-DRA, CSNK2A2, EPHA2, TRADD, CKB, TBK1, TACR3, CASP9, STAT1, IL11, C7, RXRA, ITGA9, FRAT1, CD59, IL2RA, HLA-C, MAPK1, PLA2G4A, RASSF1, NCKAP1, EIF4B, ARPC5, IQGAP1, SOD1, AMH, PML, PRKACA, XCL1, ICAM1, MECOM, ITGA3, CCR10, CD72, FCER2, NOTCH1, OXT, GHR, ITGA11, WNT1, CD3E, MTOR, MAP3K6, GRIA4, PSENEN, MAPK8IP2, EDN3, ITGA8, TIRAP, CXCL8, VHL, GADD45B, EPHA4, CCNB3, ELK4, SMAD1, UQCRC1, PRKG1, RHEB, COL4A1, DUSP6, DLL1, TNFRSF1B, XIAP, RAF1, PPP2R5A, GNRH1, CXCR5, IL12RB1, CHRM2, NMUR2, CACNA1S, JAK2, BCR, MAP3K1, TAC1, ADRB1, IRF7, PRLH, VEGFC, ATR, PLK1, RUNX1T1, CDK7, ITGB5, TNFRSF10B, ATP2A1, NCR1, LIF, TPR, TNFSF18, HLA-DMB, LCP2, COL1A2, SOS1, COP1, FLT3, RAP1A, SMC1A, RAPGEF1, SNCA, CCND3, VAV2, IL5RA, CCR3, LTB, VTN, ARAF, TGFBR1, SHC3, PTPN7, EDNRB, FGF2, TGFBR2, MCM6, TNFSF4, PLCG2, NCOR2, PRL, PLTP, GRIA1, MAML2, ATF2, SKP1, EDNRA, CCNB2, SYK, CDC20, GRID2, FCGR1A, BACE1, C6, WEE1, PDGFRB, MAP4K2, LAMA3, GLI3, IRS4, NTF4, GP1BB, DLST, MAPT, NEFH, MCM2, SRC, CDC25C, CACNA1D, E2F2, CR1, TSC1, APP, C2, LAMA1, LBP, IL1RAP, NCSTN, RALBP1, BRCA2, KDR, PDGFRA, EGFR, AKT1, CDC42, PPP1CA, PTPRC, MAPK7, ULBP3, YWHAE, DUSP3, ABCC8, IRS2, PPARG, NCK1, IRF5, CCS, RPS6KA3, TFRC, CAV2, ABL1, SSH3, CLCF1, FGFR3, MAP3K20, CDH1, COL6A1, C8B, UBE2G1, GRIA3, HIF1A, DPYSL5, SST, CBLC, ITGA4, EPAS1, MAPK10, TAB2, TLR4, RARS1, GRIN3B, AKT2, COL2A1, IL13, IL10RA, NOTCH4, GLI1, TNC, PDE1A, IL2, MAPK9, TNFSF9, PTTG1, CYC1, IL23A, HLA-DRB1, SLIT3, MAP2K5, NLK, NDUFB3, ERBB2, EFNA5, JAG1, DCN, ZYX, GALR1, CXCR3, TCF7L2, EIF4E, LCK, SMURF1, APAF1, LIMK1, ETS1, MCM3, IFNGR2, PARD3, EGF, CASP8, PLCB2, HSPA1A, ERBB3, PLD1, MAML1, ICAM2, TNFSF15, RARB, IRAK4, CSNK2A1, APC2, NFATC2, AVPR1A, PFN2, PIK3R2, ARPC1B, NGEF, TNFRSF13C, CBLB, CREB3L1, PPP1CB, CRK, CSF2RA, CR2, COL1A1, MYD88, INS, CCNB1, CD79A, PRLR, NTNG1, ATP6V1E1, ITGA6, IL15, CCNE2, BAD, UBE2L6, ITPKA, SOCS3, MYL9, HIP1, NFKBIE, DTX1, JUP, ARHGEF6, PMAIP1, SMAD5, BCL2, AR, PRF1, TP73, YWHAZ, RBL1, ACTG1, SNW1, TNFRSF10C, PTPN11, GNAI3, IRAK2, CSF1, MAP3K2, IL4R, PRNP, GRM5, CD40LG, EP300, CKS1B, ORC1, CD5, ATM, ANAPC11, MSH6, CEBPA, WWP1, DKK2, FGFR1, IFNA2, ORC4, IGFBP3, LEP, FZD8, EDA, CREBBP, IL6ST, GPR37, GRIN2B, RIPK1, AVPR1B, UBE2K, GAB1, PRKAA1, CDKN2C, CRH, CHEK1, NTF3, PLXNA1, CACNA1C, PSEN1, SLIT2, BCL2L1, MAPK8IP3, F2R, ITGB6, NFATC4, MAP3K14, RAC1, MKNK1, TAOK3, GNA15, UTS2R, CDKN1C
